Paper: PMC11150414
Source: Rummagene, which extracts columns of genes from supplementary tables. Genes are given as human symbols even where the study used another organism, and not in the table's order.

Column: 41467_2024_48824_MOESM5_ESM.docx-0-Supplementary_Data_2_Proteins_interacting_with_BipD_in_HEK293T_cells_analyzed_by_IP-MS_2
Genes (322): A2M, ACADSB, ACIN1, ACTB, AEBP2, AIFM1, AK9, AKR1B15, ALB, ALDH3A2, ALG13, ALYREF, ANKFY1, ANKHD1, ANXA2, APOE, ARF1, ARG1, ARMC8, ASPN, ATP2A2, ATP5F1A, ATP5F1B, ATXN10, AZGP1, BAG2, BCLAF1, BSG, C10orf90, CAT, CBR1, CBR3, CCAR2, CCDC136, CCT2, CCT3, CCT4, CCT5, CCT6A, CCT7, CCT8, CDC37, CEP350, CHTOP, CKAP4, CLASP2, CLNS1A, CMBL, CNOT2, COMMD4, COPB1, CPSF1, CSAD, CSE1L, CSTA, CUL3, DCD, DDOST, DDX17, DDX3X, DDX5, DHX15, DHX9, DIRAS2, DNAAF2, DNAJA1, DNAJA2, DSC1, DSG1, DSP, E2F7, EDRF1, EEF1G, EEF2, EFTUD2, EIF4B, EIF5B, EMC10, EMC2, ENO1, EPRS1, ERCC6L, EVPL, EXOSC6, FAM186A, FBF1, FBXO32, FBXO41, FKBP8, FLG, FLG2, FMNL2, GAPDH, GAR1, GFAP, GID8, GOLGA3, GREB1, GSTP1, H2AC11, H2AZ1, H4C1, HACD3, HADH, HBD, HDX, HERC1, HMGXB3, HNRNPC, HNRNPH1, HNRNPH2, HNRNPK, HNRNPM, HNRNPU, HNRNPUL1, HRNR, HSD17B12, HSP90AA1, HSP90AB1, HSP90B1, HSPA1A, HSPA1L, HSPA5, HSPA6, HSPA8, HSPA9, HSPB1, HSPD1, IGF2BP1, ILF3, IPO8, IRS4, ITIH2, IVNS1ABP, JAK1, JCHAIN, JUP, KARS1, KHSRP, KIDINS220, KIF11, KIFC3, KLHL13, KLHL9, KPNA2, KPNB1, LAMA3, LUC7L2, LUC7L3, LYZ, MAP3K7, MAP7D1, MARS1, MAT2A, MDH1, MDN1, MIOS, MON2, MSN, MTDH, MUSTN1, MYO1B, MYO1C, MYO6, NONO, NPAS4, NPM1, NUCLEOLIN, NUF2, OBI1, ODR4, OGT, OTUD4, PABPC1, PABPC4, PARD6G, PCARE, PCMT1, PCNT, PFKFB2, PFKFB3, PGAM5, PHB1, PHB2, PHGDH, PIP, PNPO, PPIA, PPM1B, PRDX1, PRDX2, PRDX3, PRDX6, PRKAB2, PRKACA, PRKAR1A, PRMT5, PROSER1, PRPF31, PRPF4, PRPF6, PRSS1, PSMC1, PSMC3, PSMD3, PSPC1, PTPN1, PUF60, RAB10, RAB12, RAB15, RAB1A, RAB33B, RAB6A, RAB6B, RAB8A, RAD9B, RAN, RANBP10, RANBP9, RARS1, RBM10, RBM39, RIOK1, RNASEL, RNF40, RPL10A, RPL11, RPL13, RPL14, RPL18, RPL19, RPL23A, RPL24, RPL28, RPL29, RPL3, RPL4, RPL5, RPL6, RPL7, RPL7A, RPL8, RPLP0, RPN1, RPS2, RPS3, RPS3A, RPS4X, RPS6, RPS7, RPS8, RPS9, RPSA, RUVBL1, RUVBL2, S100A8, S100A9, SANBR, SART1, SBSN, SEH1L, SERPINB12, SERPINB3, SF3B1, SF3B2, SF3B3, SH3TC1, SLC16A1, SLC25A3, SLC25A5, SLC9C1, SMC3, SNRPB, SPIN1, SPIN2B, SPINDOC, SPTBN4, SRP72, SSB, STAU1, STK38, STK38L, SUCLG1, SUN2, SURF4, SYNCRIP, SYNE1, SYNE2, TAB1, TCP1, TET2, THRAP3, TMPO, TRAP1, TSR2, TTC3, TTN, TUBA1C, TUBB, TUBB2B, TUBB3, TUBB4A, TUBB4B, TUBB6, TUFM, TXNDC12, UBB, VDAC1, VDAC2, VDAC3, VIM, VTN, WARS1, WDR24, WDR26, WDR59, WDR77, XPO1, YBX1, ZAP70, ZMYM4

Column: 41467_2024_48824_MOESM6_ESM.docx-0-Supplementary_Data_3_Ubiquitin-modified_substrates_associated_with_BipD_in_HEK293T_cells_by_LC-MS_MS_analysis_2
Genes (23): AARS1, ACSL3, AGPS, ATAD3B, DAP3, HAUS6, HIP1R, HSPA1A, HSPA4, IMMT, LONP1, MPG, MRPS34, MRPS7, NSUN2, PNKD, PRDX6, QARS1, SLC25A12, SQSTM1, TIMM50, VPS35, YPEL5
